Gene lists read by software from the paper's tables and supplementary files (Rummagene). Names were converted to human gene symbols, whatever the organism studied; row order is not kept.

Genes (13): SQLE, ABCA1, NPC2, FDFT1, HMGCR, LSS, MVK, DHCR7, ACAT2, HMGCS1, SREBF2, MVD, NPC1
Column: mmc5.xlsx-cholesterol_metabolism-Gene

Paper: PMC10792491
